Source: Rummagene, which extracts columns of genes from supplementary tables. Genes are given as human symbols even where the study used another organism, and not in the table's order.

Genes (5): ZCCHC14 FER1L5 SLC45A2 ATXN1 CLSTN2
Column: 414_2017_Article_1748.nxml--Gene_region
Caption: ranks by informativeness (I n) based on the 83 populations already evaluated for all **1**  Definitions of eight new and previously unpublished microhaplotypesFER1L5CLSTN2SLC45A2ATXN1BAI3 - ADGRB3ZCCHC14

Paper: PMC5920014
